Paper: PMC11001888
Gene lists read by software from the paper's tables and supplementary files (Rummagene). Names were converted to human gene symbols, whatever the organism studied; row order is not kept.

Column: 41467_2024_47377_MOESM1_ESM.pdf-3-Unnamed_0
Genes (7): C5, C4A, C9, C6, C2, C7, C3
